Paper: PMC11805425
Gene lists read by software from the paper's tables and supplementary files (Rummagene). Names were converted to human gene symbols, whatever the organism studied; row order is not kept.

Column: pgen.1011531.s006.xlsx-S6_Table-Unnamed_1
Genes (13): PLPPR3 LOXL2 JCHAIN ZFP42 KRTAP3-1 LGI3 MPO OR10Z1 SLC16A8 RBL1 ALOX15 OR7G1 CC2D1A

Column: pgen.1011531.s012.xlsx-S12_Table-Unnamed_1
Genes (13): NCAM1 ZNF415 P4HB MYPN OR52J3 ZNF681 NKX1-2 JCHAIN MEGF8 RGL4 IRF3 PAM SMIM1

Column: pgen.1011531.s017.xlsx-S17_Table-Unnamed_5
Genes (19): COL5A1 ELMOD1 SPTBN4 TENM4 PLPPR4 SCIN PRDM6 IL27RA KATNAL2 KLHL27 GPM6A KCNH5 SPANXN1 PDE4D ASB1 SKOR2 RYBP PIAS2 SLC26A8

Column: pgen.1011531.s018.xlsx-S18_Table-Unnamed_1
Genes (7): FANCD2OS SLC26A8 UGGT2 TMCO4 PRUNE1 PCNX2 EGFL8
